Paper: PMC7880322
Source: Rummagene, which extracts columns of genes from supplementary tables. Genes are given as human symbols even where the study used another organism, and not in the table's order.

Column: aging-13-103787-s003.xlsx-Supplementary_Material_S2-Supplementary_Table_2_Different_expressions_of_immune-related_genes
Genes (259): A2M, ABCC4, ACTA1, ACVR2B, ADIPOQ, ADM2, ADRB2, AGTR1, AHNAK, AKT3, ALB, AMH, ANGPTL1, ANGPTL2, ANGPTL7, ANXA6, APLN, APOBEC3H, AQP9, AR, AREG, ARG2, ARTN, AVPR2, BDNF, BID, BIRC5, BMP5, BMP8A, BMP8B, BST2, C3, C8G, CACYBP, CALR, CCL14, CCL19, CCL2, CCL21, CCL23, CCN1, CCN2, CCR3, CD1C, CD1E, CD40LG, CD79B, CGB5, CGB7, CGB8, CHIT1, CKLF, CMA1, CMTM1, CMTM4, CMTM8, COLEC12, CORT, CSF2, CSF3, CSPG5, CSRP1, CST4, CTSG, CX3CL1, CX3CR1, CXCL10, CXCL11, CXCL12, CXCL2, CXCL5, CXCL9, CXCR4, DEFB126, DES, DKK1, EDNRA, EDNRB, ELN, ESM1, ESR1, FABP6, FCGR3A, FGF10, FGF11, FGF2, FGF7, FGF8, FGFR1, FOS, FYN, GAL, GALR2, GAST, GDNF, GHR, GKN1, GLP2R, GNRH2, GRAP2, GREM2, GRP, GUCA2A, HBEGF, HDGF, HLA-G, HMOX1, HSPA2, ID1, IFIH1, IGF1, IL11RA, IL16, IL17B, IL17RB, IL17RD, IL17RE, IL1RAP, IL22RA1, IL33, IL34, IL6, IL6R, IL6ST, ILK, INHA, INHBA, IRF5, IRF7, IRF9, ISG15, JUN, JUND, KCNH2, LBP, LCN12, LEPR, LGR6, LHB, LIF, LIFR, LTBP4, MAP3K8, MAPT, MDK, MICB, MIF, MMP9, NAMPT, NCR3, NFATC1, NFATC2, NFATC4, NFKBIZ, NGF, NMB, NPR1, NR2F1, NR3C2, NR4A1, NR4A2, NR4A3, NRG2, NRP2, NTF3, OAS1, OGN, OLR1, OXTR, PAEP, PDF, PDGFD, PDGFRA, PDIA2, PDIA3, PGF, PI15, PI3, PLA2G2A, PLAU, PLXNA1, PLXNA3, PPY, PRKCB, PROC, PROK1, PSMD3, PTGDS, PTGER3, PTGER4, PTGFR, PTGS2, PTH1R, PTX3, QRFP, RAC3, RBP7, RLN1, RLN2, RNASE2, RNASE7, RORA, RSAD2, S100A11, S100A7, S100A7A, S100B, S1PR1, SDC2, SDC3, SEMA3A, SEMA3E, SEMA3G, SEMA4F, SH3BP2, SLC11A1, SLIT2, SOCS3, SPP1, SSTR1, STAT1, STC1, TAC1, TACR1, TAFA3, TAP1, TAP2, TEK, TFR2, TFRC, TGFA, TGFB3, TGFBR2, TGFBR3, THBS1, THRA, TINAGL1, TLR2, TMPRSS6, TMSB10, TMSB15A, TNFAIP3, TNFRSF25, TNFSF12, TNFSF8, TOR2A, TPM2, TSLP, TUBB3, TYMP, UCN, UCN2, ULBP1, ULBP2, ULBP3, VAV2, VGF, XCL1, ZC3HAV1L
